Source: Rummagene, which extracts columns of genes from supplementary tables. Genes are given as human symbols even where the study used another organism, and not in the table's order.

Genes (6): C3, C5, C4A, C2, C6, C7
Column: jciinsight-10-191930-s122.pdf-12-Unnamed_7; jciinsight-10-191930-s122.pdf-25-C1

Genes (6): ACKR2, C6, C5, C7, MAB21L3, C4A
Column: jciinsight-10-191930-s122.pdf-12-C2C3

Genes (25): CCL4, CCR5, CXCR4, IL2, CTLA4, SELL, IFNA1, TNF, CD4, CCR6, IL7R, FAS, NCAM1, ICOS, CXCR5, CD27, CD38, CCR7, CD69, B3GAT1, TIGIT, CD28, ITGB1, CD8A, LAMP1
Column: jciinsight-10-191930-s123.xls-S5-Marker; jciinsight-10-191930-s123.xls-S9-Marker

Genes (6): CCR5, CCR6, CCR7, ITGB1, CXCR4, SELL
Column: jciinsight-10-191930-s123.xls-S8-Marker

Paper: PMC12288967
